Source: Rummagene, which extracts columns of genes from supplementary tables. Genes are given as human symbols even where the study used another organism, and not in the table's order.

Genes (8): B3GAT1, CD163, CD274, CD4, CD68, CD8A, FUS, XIAP
Column: 41598_2022_Article_24437.nxml--Molecular_biomarker
Caption: significant predictors of response to immune checkpoint inhibitors in this cohort of patients (Table **2**)  Fisher's exact test results between immunohistochemistry status and responseCD8NegativeCD4FoxP3CD3PD-L1CD68CD163CD57BCL-2XIAPCD20TLS

Genes (7): B3GAT1, CD163, CD274, CD4, CD68, CD8A, XIAP
Column: 41598_2022_24437_MOESM1_ESM.docx-0-Antigen
Caption: min using citrate buffer. The slides were then incubated with various primary antibodies (Supplementary **S1**)  Supplementary Information

Paper: PMC9701769
